Paper: PMC10337606
Source: Rummagene, which extracts columns of genes from supplementary tables. Genes are given as human symbols even where the study used another organism, and not in the table's order.

Column: crc-22-0329-s08.docx-1-Primary_Antibodies
Caption: H2O2 for 10 minutes. Sections were then incubated with the primary antibodies listed in (**Supplementary Table S1**)  Primary antibodies for flow cytometry, immunohistochemistry and Western blot analysis  Click here for additional data file
Genes (8): CD274, FOXP3, TBX21, CD8A, SELL, CD4, MRC1, CD44
